Paper: PMC2787730
Gene lists read by software from the paper's tables and supplementary files (Rummagene). Names were converted to human gene symbols, whatever the organism studied; row order is not kept.

Column: v1.xml-Table_1-Unnamed_2
Genes (39): IFI44L, VCAM1, MMP10, MMP12, LAMC2, MMP1, TNFAIP2, IL32, MX1, MMP3, BIRC3, SOD2, CLDN1, TNFSF15, CSF2, CXCL11, TNFSF18, CCL5, CXCL10, TNFSF13B, SERPINA3, CXCL5, LTB, COXFA4L3, LGALS9, MX2, TNFAIP3, ICAM1, TNFRSF11B, NEURL3, LIPG, CXCL8, OAS2, TRAF1, CCL2, CXCL1, XAF1, C3, IL4I1

Column: v1.xml-Table_2-Unnamed_2
Genes (19): RGMB, A4GALT, NUP153, FGFR1, CHST2, CD276, BHLHE41, WWC1, MSANTD3, CCL20, PGM2L1, SPOCD1, GLIPR1, DNER, CCND1, NFKBIA, PLAUR, DPF3, ARHGAP28
